Paper: PMC9925239
Gene lists read by software from the paper's tables and supplementary files (Rummagene). Names were converted to human gene symbols, whatever the organism studied; row order is not kept.

Column: IJAD2023-5336273.nxml--Protein_gene
Caption: for six targeted peptides related to five proteins (CHI3L1, NPTX2, SPP1, VGF, and YWHAZ). **Table 1**  The investigated peptides, their associated genes, and the protein descriptionCHI3L1NPTX2SPP1VGFYWHAZ
Genes (5): CHI3L1 NPTX2 SPP1 VGF YWHAZ
